Paper: PMC10001400
Source: Rummagene, which extracts columns of genes from supplementary tables. Genes are given as human symbols even where the study used another organism, and not in the table's order.

Column: diagnostics-13-00884.nxml--ID
Genes (11): C7, C2, C3, PLAC8, C6, BBS9, C9, C5, C4A, C12orf57, SUPT20H
